Paper: PMC10948813
Source: Rummagene, which extracts columns of genes from supplementary tables. Genes are given as human symbols even where the study used another organism, and not in the table's order.

Column: 41467_2024_46373_MOESM1_ESM.pdf-15-Gene
Genes (25): KRT10 KRT12 KRT13 KRT14 KRT15 KRT16 KRT17 KRT19 KRT20 KRT23 KRT24 KRT25 KRT26 KRT27 KRT28 KRT31 KRT32 KRT34 KRT35 KRT36 KRT37 KRT38 KRT39 KRT40 KRT9

Column: 41467_2024_46373_MOESM1_ESM.pdf-18-Gene
Genes (24): KRT1 KRT18 KRT2 KRT3 KRT4 KRT5 KRT7 KRT71 KRT72 KRT73 KRT74 KRT75 KRT76 KRT77 KRT78 KRT79 KRT8 KRT80 KRT81 KRT82 KRT83 KRT84 KRT85 KRT86
